Paper: PMC7641297
Gene lists read by software from the paper's tables and supplementary files (Rummagene). Names were converted to human gene symbols, whatever the organism studied; row order is not kept.

Column: v1.xml-TABLE_1-Unnamed_1
Genes (9): ALK, BMP2K, CDK6, EGFR, JAK3, KDR, KIT, RET, SRC
